Paper: PMC10083612
Gene lists read by software from the paper's tables and supplementary files (Rummagene). Names were converted to human gene symbols, whatever the organism studied; row order is not kept.

Column: pnas.2302291120.sd01.xlsx-446_overlapped_genes-name
Caption: Dataset S01 (XLSX)  Click here for additional data file
Genes (427): FOS, TPM2, PCDH7, JUNB, RNF213, FKBP5, PEAK1, EML4, SREK1, NOTCH2, TAF11, SNRNP70, LGALS3BP, KMT2C, ITGB5, NUCB1, PRKAR1A, MESD, PBXIP1, EFNA1, CD74, IGF2, CXXC5, LUC7L2, FOXN3, BCL2L1, SON, SP1, HRAS, EHMT2, CDC42EP4, SIX5, XAF1, POLR1G, TNS3, CEBPB, TOB2, TSPYL1, EIF4G1, APLP2, CALU, SERPINA5, CLEC3B, LDLR, VASN, GABBR1, SDC4, MYLK, PDXK, USP8, ANKHD1-EIF4EBP3, THOC2, CLINT1, SOWAHC, SCAF1, GNA12, TSKU, EZR, DUSP6, MYH9, PDLIM5, ZC3H13, NRP1, C9orf78, THBS1, ERCC1, NUPR1, SUMF2, YTHDC1, ENAH, PCSK5, ANKFY1, KDM5A, NASP, DYRK2, PHF3, IRF2BP2, GPRC5A, NUCKS1, LARP1, APP, TRIO, LMNA, EIF3A, AHNAK, ZFP36, ARHGEF15, ARRB1, ZKSCAN1, COL1A1, SPARCL1, SETD5, MTMR3, MYO6, ANKHD1, ADNP, USP34, CHD3, NAT9, SACK1H, SETX, FRK, CALD1, AFDN, NUCLEOLIN, UPF2, LYVE1, ARID5A, FOXP1, CDK12, CCNT2, LMO7, ZNF7, DHRS3, DSP, ANTXR2, ACTB, CHAF1A, BRD2, DDX17, TSC22D1, COL18A1, UBE2G2, PRRC2C, POLD4, ATP2B4, CGN, NFE2L1, TRAPPC9, MYO15B, CEMIP2, ITM2B, SETD3, ESPN, TMEM43, HSP90B1, BAZ1B, LENG8, ERBB2, LETM1, RGS2, AKAP9, P4HB, TIMELESS, POLR1A, STMN1, C1R, GOLGA4, PDE4DIP, DLL4, COL6A2, MCL1, DST, ACACB, FAM32A, EMILIN2, DNAJA1, NHSL1, AFF1, LAD1, KLHL24, SYNE2, TGOLN2, TRAF7, GGA2, GBA2, NSUN2, AEBP1, LAMB3, FAM13A, EP300, CLDN4, MAP4, PILRB, PHLDA1, CCDC50, HUWE1, RANGAP1, SOX4, COL6A3, SDC1, FOSL2, CYB5B, KMT2E, TNRC18, EEF2, SOX12, HS6ST1, HSP90AA1, PHF14, TAF7, DDRGK1, ZBTB38, DUSP1, SURF6, CTNND1, SLC19A1, AKAP13, TRIB1, PTP4A1, TUBB4B, TAPBP, PIK3R1, TCOF1, ZNF331, C1QB, TBC1D16, MYO10, SHTN1, MYC, SH3D19, GFOD1, TUG1, KANK2, BRPF3, EEF1D, MSN, UACA, ANP32B, CFB, TSC22D3, PLEC, HDLBP, NAV2, TNFAIP3, FLAD1, MFSD2A, SCAF11, SLC16A3, POLE3, C1QTNF1, MYL9, GNAI2, FBLN5, CASC3, KMT2D, ADAMTS1, ARHGAP35, DYNLL1, PCK1, GLUL, PTMS, NPLOC4, ATP1B1, SLC45A4, HEXIM1, HMGN2, C1RL, CES2, BCAM, SMC1A, TAGLN2, TSHZ2, ANPEP, GDF11, JUN, ZNF585B, MCM3, CCNL1, EID1, LUM, RRBP1, EPHB4, SPTBN2, CCNL2, CLEC14A, RBM6, PRRC2A, PLXNB1, ZNRF2, ZNF503, CALR, CITED2, CD163, THY1, ACTN4, H1-0, SVIL, TNS2, UBXN10, ACIN1, CHD6, TTC3, PFKFB3, OSBPL2, MPRIP, ATF5, ZFC3H1, PARP14, SRRM1, ZFP36L2, RAB13, PPL, RAI1, ANKRD17, CAVIN1, FOXO3, TNS1, RNASE4, ZBTB10, CPM, ARGLU1, CDH1, BPTF, PTPN18, ZBTB16, PTTG1IP, PDCD11, DHCR24, BOD1L1, THEMIS2, ANGPTL4, PRSS23, CLIP1, CTSB, SERPING1, CSNK1D, GPRC5C, ATP9A, YWHAH, RBP1, TACC1, ADAMTS4, URGCP, NR2F1, CHD7, BAG3, OGA, FAT1, XBP1, NDRG2, CYTH2, EXOSC7, CRYAB, IRF2BPL, EGR1, PSD4, REST, SERPINF1, NUB1, SEC61A1, VEGFA, NHERF1, KAT6A, MAZ, CLU, DDX23, IL4R, ABCF1, GON4L, KANSL1, ZFAND5, BRWD1, MARCKSL1, PPP1R12C, EXOC3, CDH11, SPTBN1, COL27A1, NFIL3, PLXNB2, RTF1, CFLAR, ZHX2, UPF1, HNRNPU, CCDC57, ENTPD6, PSMD1, HSPA8, SRRM2, CEBPD, PTMA, PPIG, RRP1, CCN2, EPB41L1, CCDC92, PCSK7, FAAP100, NR2F2, IGFBP7, MTUS1, ZNF692, REPIN1, PRSS8, IL6ST, OS9, MAST4, THRAP3, EBP, TULP4, NCOR1, DDX21, NFIC, ST14, UBN1, TEX2, GPX3, MAST2, SPP1, RESF1, C1S, IGFBP3, HMGB3, RBM23, ANKRD11, CCN1, H1-4, NCOR2, ST3GAL1, TNFRSF14, IER2, ANKRD10, SETD7, PMM2, INHBA, KLF2, SPART, MICAL3, TMX4, NUMA1, SRSF4, CREBZF, GPATCH4, SEC62, ZFP36L1

Column: pnas.2302291120.sd01.xlsx-38_consistently_trend_genes-name
Caption: Dataset S01 (XLSX)  Click here for additional data file
Genes (36): PBXIP1, PTTG1IP, TNFAIP3, SLC16A3, BOD1L1, HRAS, CCDC57, POLR1G, MSN, AKAP13, CHD3, PEAK1, CLIP1, DHRS3, SLC45A4, CASC3, MAP4, EPHB4, SCAF1, IGF2, EMILIN2, RRP1, THEMIS2, SERPINA5, TRIO, THY1, ATP2B4, ITGB5, ZHX2, GGA2, RAI1, GNA12, ZBTB10, HEXIM1, ZNF7, POLR1A
